Paper: PMC8055881
Gene lists read by software from the paper's tables and supplementary files (Rummagene). Names were converted to human gene symbols, whatever the organism studied; row order is not kept.

Column: 41467_2021_22481_MOESM4_ESM.xlsx-TableS1_HybridClusters-Gene_Drug
Caption: Supplementary Data 1-12
Genes (463): GAPDH, PDE10A, MT2A, NUP50, PTPN12, DNMT3A, PPARG, XPO1, TNFAIP6, PPIL1, H3C3, H2BC3, H3-4, PRKCA, IMPDH2, DPF2, ALDH1A1, CUL3, RUVBL2, H4C15, STK26, FLT3, MYH7, SMAD4, TSN, MAP2K4, DBH, TERF1, IDH1, PREX1, PPP5C, APBA1, ROCK1, PSMA7, TTR, LCK, TPH2, NRP1, NCOA2, NRAS, IFNA13, METTL14, CLIP1, PCDHGB3, ACTG1, IFNA1, ACTN2, MAP2K7, ASPH, ECH1, NUP155, IL6, CUL1, AMY2A, RECQL, IKBKB, HBG2, ACAA2, ATRX, H3C14, CES1, HBB, FABP2, AKAP13, RPS27A, ZFP91, ASL, HBA1, VHL, HSPA1L, FLT1, HTRA1, NTRK3, TP53, CTCF, H4C9, ARHGEF11, PCSK9, BBOX1, WIF1, KRIT1, CFHR1, RAB35, ITGB3, H3C10, B2M, CAD, KRAS, MARK1, RUNX1, MR1, SIGLEC8, EIF4A1, RNASE3, NET1, CYC1, CTNNB1, CPS1, H3C13, ADGRB3, RUVBL1, RAC1, FGFR3, NUCLEOLIN, NLRP10, CASP1, H4C14, HES1, F13A1, FLI1, HHIP, NPR3, SYK, H4C2, RET, ERBB4, MYH9, H4C4, H2AC17, BRAF, CD1D, POLR2L, PRMT5, VCP, APOA4, PSMC5, NDST1, DDB1, NEBL, MGAM, GNG2, AKT2, CYP2C19, F2, VDAC1, IDH2, ACVRL1, CD1B, ITGB1, KPNA1, RHEB, PKM, DUSP22, MMP10, PF4V1, RASA1, NEU2, EPHA2, FCGRT, ASS1, PDCD6, H4C16, C8B, TMPRSS11E, EEF1A1, GYPC, BCL10, EIF5, SDSL, VSIG4, STK11, RAP1B, PSMC6, MMUT, TBK1, H2AZ2, TTK, CREBBP, IL36G, MAPKAP1, MCM2, GRM1, FGA, APRT, MAB21L1, H4C1, KEAP1, C8A, PADI1, FLNA, GPCPD1, FLG, RXRA, C8G, MYC, WNK3, SH3GL3, TPST1, APC, MPHOSPH8, DYRK1A, ELL2, CA3, PPP2CA, NUP205, H4C3, RBM22, H2AC7, LATS1, RBBP9, RELA, RPS6KA1, SSRP1, H3-5, EMD, CASP8, HBD, SH3BGRL, TRIO, CA1, MAX, SMAD2, ATAD2, TF, VAMP8, VAV1, ZCWPW2, SOS1, AMPH, H4C7, PIK3CA, HTRA3, LRBA, RB1, GATA3, ANGPT1, FN1, PARD3, GRIN2A, DNAJB1, CYP3A4, KIR3DL1, BAG6, PSMC4, PEBP1, MYL2, PSMA6, POT1, HOXA13, GAD2, ANPEP, ARAP2, RBX1, UNG, ARHGAP1, CRYBA4, DDI2, KDM4D, PRKAG1, H4C5, RBBP7, TAF1, MAPK8, IPO13, MMP2, CLEC9A, SPR, CENPA, UBB, DCC, FLNC, EPB41L3, ELOC, TP63, FBXW7, EGFR, PDE7A, TGFBR2, METTL3, A2M, SETD2, FKBP1A, CPN1, DSP, PLK1, RAB3D, F10, BCL9, RIDA, PTMA, ARHGEF25, ZMPSTE24, CNTN5, ANLN, WDR48, FABP9, POLI, RNF168, PLG, H3-3A, APOA1, DCLK1, RARA, TAF2, MYO9B, H4C8, OPRK1, H4C13, PRKAA2, MAP2K1, TLR8, WDHD1, PSMD11, H3C7, PYGB, ARID1B, EIF2B1, FGB, PSMB4, NOTCH1, MMP16, H2AZ1, GPD1, ERRFI1, H3C2, TRPA1, TAT, DAPK1, MLLT3, CFTR, INMT, GNAI3, DYRK2, H3-3B, ABL2, ANAPC5, TPK1, MEFV, CYP7A1, CTTN, H3C8, SRSF7, PRKCG, ESR1, HCN1, ITK, RPS8, GSR, RAB11B, H3C4, SYT1, FBP2, H3C12, CDK12, ATM, BIRC3, MAP2K2, SI, C3, NFE2L2, CBFB, POLR2B, CBX3, DGCR8, LCMT1, ALB, CUL4A, APP, PREP, H2AC13, PRKACA, PSMC1, PIK3R2, SUPT16H, PRKN, PPIL3, F5, ARHGDIA, SFPQ, HBA2, PSMB2, HPRT1, MTOR, MET, RALB, SNRPA1, CAMK2B, TIMP2, NR5A2, CDH1, ITGB7, RHOA, GIMAP4, C9, IRF2BPL, GSK3A, HAO1, ERBB2, PDE1A, HSPA2, KHSRP, TOP2A, NTRK1, GNB1, H3C15, TTC7B, SOD1, SF1, WEE2, ALPP, SMAD3, PPP3CA, HNF4A, PRMT8, REN, SIRPG, CRMP1, PPFIA2, PIK3R1, CSTB, SIRT5, H2BC1, H2AC8, LIG1, PDE1B, CHEK2, ANAPC15, PIK3CG, RALY, NUP93, DOCK2, KIT, ZBTB33, S100A4, PKLR, GIMAP2, PSMB6, H4C12, AKT1, H2AC1, ACTB, EP300, TGFBR1, H4C6, H3C11, H4C11, METAP2, ANK2, ADAP1, HRAS, ITGA5, TP53BP1, FGFR2, SPIN1, ABCG8, EPHA3, DDX3X, H1-4, GTF2B, FOXA2, DAXX, UCK2, ABCC1, MME, H3C6, KDM1B, MAPK1, CDC23, PHF5A, H2AC11, INSR, H3C1, ACACB

Column: 41467_2021_22481_MOESM4_ESM.xlsx-TableS2_CoclusterMutOnlyHybrid-Gene_Drug
Caption: Supplementary Data 1-12
Genes (27): PIK3CG, TTK, ITGA5, ARAP2, VDAC1, PTMA, PSMA7, DSP, HPRT1, PARD3, IFNA1, HSPA2, RALY, MARK1, IFNA13, SRSF7, TBK1, RAB35, KHSRP, APOA1, IRF2BPL, ITK, CDC23, WDHD1, PDE1B, MT2A, PTPN12

Column: 41467_2021_22481_MOESM4_ESM.xlsx-TableS5_ActMutationClusters-Protein
Caption: Supplementary Data 1-12
Genes (17): EGFR, PIK3R2, RET, PIK3CA, NRAS, PIK3R1, FN1, KIT, KRAS, ERBB2, ESR1, BRAF, FLT3, CTNNB1, AKT1, ERRFI1, MET

Column: 41467_2021_22481_MOESM4_ESM.xlsx-TableS5_ActMutationClusters-Gene
Caption: Supplementary Data 1-12
Genes (14): CTNNB1, KRAS, MET, AKT1, ESR1, NRAS, PIK3CA, RET, PIK3R2, BRAF, FLT3, EGFR, ERBB2, KIT

Column: 41467_2021_22481_MOESM4_ESM.xlsx-TableS6_RecurrenceClusters-Gene
Caption: Supplementary Data 1-12
Genes (363): SFPQ, AMPH, HRAS, IL36G, H2AC11, SUPT16H, RALB, GPCPD1, PRKCG, WEE2, CNTN5, TAT, PRMT8, RECQL, CRMP1, TIMP2, HCN1, H2AC17, HHIP, PKLR, MYC, MMP16, MMP2, FLT3, NET1, AKT2, GRIN2A, LIG1, RBX1, H3-3A, FCGRT, MYL2, CES1, HOXA13, CYP7A1, PPP5C, SMAD2, PPARG, MAP2K7, EPHA3, RARA, H4C6, HPRT1, SMAD4, PDE7A, SIRT5, GIMAP2, WIF1, EIF5, H3-5, ACAA2, HNF4A, PREX1, PLG, ZBTB33, CASP1, GIMAP4, C8B, ITGB3, PYGB, ERBB2, MTOR, FABP2, AKAP13, MAP2K2, IFNA13, KEAP1, C8G, INSR, CHEK2, UBB, CDK12, TP53BP1, FABP9, LATS1, GATA3, PSMD11, OPRK1, PDE1A, RUVBL2, IKBKB, TLR8, F10, VDAC1, ELOC, F2, FN1, GRM1, FLI1, APRT, HBG2, CASP8, EGFR, GNAI3, CUL4A, DGCR8, TTC7B, ERBB4, CPS1, A2M, NDST1, ABL2, H3-3B, UNG, MME, METTL3, AMY2A, SOS1, PRKAA2, ACACB, SIRPG, TRIO, FGFR2, WNK3, HBD, TOP2A, CAD, RAB3D, H4C11, PIK3R2, ACVRL1, PSMC4, FGFR3, DAPK1, MYO9B, ANLN, NPR3, SRSF7, PDE10A, FGA, ALPP, MAB21L1, BIRC3, HTRA3, H3-4, EPB41L3, HTRA1, H4C3, CYC1, APP, MAP2K1, FLNA, TRPA1, FBXW7, H4C7, H2AC8, MAPKAP1, IL6, ITGB1, PF4V1, ANPEP, TPST1, HAO1, DBH, GAPDH, MAPK1, LCK, PPIL1, MGAM, BRAF, TGFBR1, GAD2, SH3GL3, VAV1, PSMB2, NUP155, MET, INMT, POLI, H2AC13, RUNX1, NRP1, IPO13, CYP3A4, NR5A2, ARID1B, NTRK1, CUL3, DUSP22, SH3BGRL, CLEC9A, RAC1, STK11, UCK2, VHL, SETD2, BCL10, ARHGEF25, DDI2, APOA4, FLG, FKBP1A, CFTR, POT1, F13A1, NUP205, CYP2C19, H2AC7, RIDA, LCMT1, KDM4D, TTR, PLK1, PPFIA2, KIT, PSMB6, SIGLEC8, HBB, CD1B, MMP10, BAG6, HBA2, CDH1, PSMA6, HES1, RNASE3, FLNC, C3, ADAP1, GSR, NRAS, TNFAIP6, H3C12, TP63, EPHA2, ZCWPW2, ITK, KRIT1, TAF1, ADGRB3, MEFV, ZFP91, STK26, NFE2L2, B2M, TSN, IMPDH2, PHF5A, RELA, TPH2, TPK1, SYK, CTTN, NOTCH1, PDE1B, C8A, ESR1, SF1, PIK3CG, CSTB, DYRK1A, RBBP7, PRKACA, VAMP8, RBBP9, ACTB, EP300, RET, HSPA1L, ABCC1, PCSK9, BBOX1, DCLK1, CBFB, CUL1, KDM1B, RASA1, RHEB, ASL, MYH9, POLR2L, GNG2, CFHR1, MR1, KRAS, LRBA, VCP, ASS1, ARHGEF11, CENPA, H3C10, H3C13, SDSL, MAX, SOD1, ATAD2, CD1D, MYH7, TMPRSS11E, CA1, ABCG8, DYRK2, ACTN2, BCL9, PRKN, MAP2K4, AKT1, NUP50, H2AZ1, RNF168, CAMK2B, SYT1, FLT1, CPN1, CTNNB1, RUVBL1, CREBBP, FOXA2, ATM, RALY, DSP, ALDH1A1, PDCD6, RXRA, KIR3DL1, DNMT3A, EEF1A1, DCC, H4C16, H2AC1, CRYBA4, EIF2B1, ITGA5, NTRK3, TP53, DDX3X, ACTG1, ALB, VSIG4, METAP2, NUCLEOLIN, MMUT, GPD1, RB1, CA3, ANGPT1, ATRX, PPP2CA, METTL14, RHOA, POLR2B, ELL2, PADI1, IDH2, APBA1, PREP, RPS6KA1, NEU2, TF, PIK3CA, KPNA1, TAF2, IDH1, NLRP10, CTCF, TGFBR2, SI, ANAPC15, PPP3CA, PIK3R1, ROCK1, H2AZ2, ANK2

Column: 41467_2021_22481_MOESM4_ESM.xlsx-TableS7_RPPAassoc-gene
Caption: Supplementary Data 1-12
Genes (19): KEAP1, GATA3, CASP8, PIK3CA, MET, MYC, PIK3R1, BRAF, ERBB2, MTOR, KIT, NRAS, VHL, NFE2L2, SMAD4, MAPK1, CTNNB1, EGFR, TP53

Column: 41467_2021_22481_MOESM4_ESM.xlsx-TableS8_ProteomeAssoc-Unnamed_1
Caption: Supplementary Data 1-12
Genes (247): C8A, BCL9, FABP2, RAC1, RHEB, HPRT1, MME, HBD, MAPK8, RAB11B, RALY, PSMD11, RXRA, INMT, IKBKB, EMD, ITGB1, PIK3R1, METTL14, ARHGEF25, HTRA3, APOA1, DPF2, PIK3CA, PHF5A, RPS27A, BIRC3, IPO13, A2M, DCLK1, ANK2, REN, IRF2BPL, TP53, HBG2, CA1, EIF4A1, SPR, HRAS, PLG, TNFAIP6, RBX1, SMAD3, TF, CSTB, MMUT, CTTN, IDH2, RUVBL2, TGFBR1, ERBB4, VAMP8, PYGB, EIF5, SYT1, SMAD2, VAV1, TPST1, ITGB7, ASS1, GSR, PREP, CDH1, ITGA5, TOP2A, FLG, RNASE3, EPB41L3, MYL2, BRAF, FGB, CUL3, TP53BP1, F10, CA3, HES1, ZBTB33, C3, PSMC4, RNF168, TP63, POLI, H4C16, PARD3, DYRK1A, RPS8, RECQL, FLT1, ECH1, SDSL, ACTG1, CFHR1, UNG, DYRK2, EPHA2, HBB, LRBA, DNAJB1, APP, ERBB2, RAB35, METAP2, ASPH, ARAP2, GIMAP2, APOA4, CYC1, PIK3CG, KEAP1, MYH9, CTCF, MPHOSPH8, LIG1, PCSK9, DUSP22, EEF1A1, ASL, PLK1, PPP5C, GNAI3, CAMK2B, ACACB, MAPK1, ANAPC5, H3-3A, TPK1, PIK3R2, PSMB2, IDH1, F13A1, VCP, ITGB3, MAP2K4, ELL2, POT1, TTK, MAP2K2, GPD1, ANPEP, PRKCA, PSMB6, EGFR, PRKACA, FBP2, DDI2, ALDH1A1, SOD1, SMAD4, PPIL1, NRP1, NEBL, ALB, AKT1, MAP2K7, PPP2CA, RHOA, ACTB, AMY2A, PSMA6, AKT2, TIMP2, EIF2B1, SFPQ, RARA, INSR, LCK, RBBP9, PADI1, PPP3CA, KRAS, KPNA1, GSK3A, MAP2K1, KIT, CDC23, HSPA1L, HSPA2, UCK2, RB1, RAB3D, BAG6, TTR, C9, DBH, IMPDH2, PDE7A, PKLR, VHL, DAPK1, GIMAP4, PDCD6, MAPKAP1, DSP, GAPDH, FGA, TTC7B, FLI1, SH3BGRL, F2, CASP1, GPCPD1, PEBP1, APRT, TLR8, TAF2, CFTR, NRAS, BBOX1, ACTN2, ESR1, CTNNB1, B2M, GTF2B, ABL2, ZMPSTE24, ZFP91, SSRP1, PTMA, NOTCH1, MMP2, GYPC, TSN, H3-4, SYK, ATM, PSMA7, CDK12, CPN1, RALB, H1-4, KHSRP, DDX3X, ACAA2, RELA, WDR48, NUCLEOLIN, HNF4A, MAX, VDAC1, BCL10, NUP155, ADAP1, C8B, SRSF7, CLIP1, MYH7, HTRA1

Column: 41467_2021_22481_MOESM4_ESM.xlsx-TableS9_SignificantActMut-Gene
Caption: Supplementary Data 1-12
Genes (11): NRAS, EGFR, ERBB2, PIK3CA, AKT1, BRAF, IDH1, KRAS, MAP2K1, PIK3R1, ESR1

Column: 41467_2021_22481_MOESM4_ESM.xlsx-TableS11_CPTACphosphosites-Gene_Drug
Caption: Supplementary Data 1-12
Genes (110): NUCLEOLIN, TTR, VHL, EEF1A1, CLIP1, SOD1, H3-3B, MMUT, PSMB6, SFPQ, RALY, MPHOSPH8, HBD, PYGB, PSMA7, RPS27A, MAX, RAB35, SH3BGRL, MYH7, KIT, H4C16, DCLK1, NCOA2, C3, EGFR, ALB, TF, EMD, HBA2, H3-3A, PRKACA, MYH9, GPD1, KHSRP, F2, ACTN2, AKT1, PPIL1, FLNA, H3C12, GSR, HPRT1, H4C13, APOA1, EIF4A1, FGA, APRT, DNAJB1, ALDH1A1, CTNNB1, PTPN12, PEBP1, PSMD11, PKLR, ARHGAP1, CAD, ACTB, RAB11B, BRAF, H3C1, METTL14, BCL9, PSMA6, TP53, GAPDH, TSN, ITGA5, APP, H2BC3, LCK, DSP, H4C1, PLG, ACTG1, A2M, VAMP8, TBK1, DDB1, HBB, H4C12, SPR, RNF168, CFHR1, CDK12, PSMB4, GSK3A, DPF2, IRF2BPL, PRKCA, VDAC1, DDI2, RBM22, NUP93, GIMAP4, PIK3R1, F13A1, ANPEP, H4C9, TAF2, SMAD2, CA1, H4C8, ACACB, PIK3CA, HBA1, MEFV, SRSF7, IMPDH2, RAP1B

Column: 41467_2021_22481_MOESM4_ESM.xlsx-TableS12_CancerPhosphosites-Co-clustering_sites_found_in_our_systematic_review_see_Methods
Caption: Supplementary Data 1-12
Genes (18): MAPK1, BRAF, TP53, CTCF, HRAS, APC, ESR1, CTNNB1, AKT1, VHL, EEF1A1, KIT, RB1, EPHA2, FGFR3, EGFR, KRAS, FLT3
